Gene lists read by software from the paper's tables and supplementary files (Rummagene). Names were converted to human gene symbols, whatever the organism studied; row order is not kept.

Genes (29): BIRC5, BMP2, CCNB1, CEP55, CHGA, COL1A1, COL1A2, CYP3A4, FBN1, FN1, KIT, KLF4, KPNA2, MGAM, MKI67, MMP2, MSH2, PLAU, PRKACB, SERPINE1, SOX2, SPP1, THBS1, THBS2, THY1, TIMP1, TIMP2, UBE2C, WNT5A
Column: 41598_2022_13052_MOESM1_ESM.docx-2-ID
Caption: 2.3 or FC ≤ -2.3 at a significance level of (p-value ≤ 0.05) (Table **S1**)  Supplementary Information

Paper: PMC9160265
